Source: Rummagene, which extracts columns of genes from supplementary tables. Genes are given as human symbols even where the study used another organism, and not in the table's order.

Genes (9): AIM2, AKT1, IFI16, MUL1, SAMHD1, STING1, TRIM41, ULK1, USP13
Column: fimmu-16-1709908.nxml-Table_1-Target

Paper: PMC12852320
